Paper: PMC6379364
Source: Rummagene, which extracts columns of genes from supplementary tables. Genes are given as human symbols even where the study used another organism, and not in the table's order.

Column: 41598_2018_37489_MOESM2_ESM.xlsx-Sheet2_DESeq_MSC_vs_fibroblast-DESeq_MSC_vs_fibroblast
Caption: MSCs/DPSCs identified MSCs/DPSCs enriched genes, including MSC surface markers CD248 (Endosialin), CD73 (ecto-5′-nucleotidase), CD29 (ITGB**1**)  Supplementary Dataset
Genes (449): ABHD8, ADAT3, ADGRB2, ADRM1, AJM1, AKT1S1, ALDH16A1, ALDH3A1, ALPL, ANKRD30BL, ANKRD65, ANKRD9, ANO1, ANP32D, ANTKMT, APBA2, APRT, AQP3, ARHGAP22, ARHGAP4, ARID5A, ARL2, ARMC12, ARSL, ARVCF, ASPHD1, ASPSCR1, ATP5MF, ATP6V0E2, ATP6V1F, BAD, BARX1, BATF2, BBC3, BBLN, BCAM, BCKDHA, BCL3, BMP4, BOD1L2, BOK, C12orf57, C19orf25, C19orf73, C1QTNF1, C1orf122, C1orf159, CA11, CAMK2N2, CAND2, CAPS, CBARP, CCDC106, CCDC107, CCDC124, CCDC85B, CCDC88B, CCL2, CCNJL, CCNO, CCRL2, CD74, CD79A, CD82, CDC42EP1, CDC42EP5, CDKN2A, CEACAM19, CEBPD, CEND1, CFHR3, CHADL, CHCHD10, CHCHD5, CHLSN, CHPF, CITED4, CKM, CLDN1, CLEC11A, CLSTN2, CMKLR1, CNN1, COL18A1, COPE, COX5B, CPTP, CSDC2, CSNK2B, CTSD, CTTNBP2, CTU1, CTXN1, CYP27A1, CYTL1, DBNDD1, DDT, DDX3Y, DEPP1, DLX5, DNAJC4, DNALI1, DNPH1, DOHH, DPM3, DPP7, DRD4, DUSP8, ECHDC3, EEF1D, EFNA1, EGFL7, EIF1AY, EIF4EBP3, EMC6, EMILIN1, ENDOG, EPHB2, EPHB6, EPN1, ETFB, ETNK2, ETV2, ETV7, EVA1B, F12, F2RL2, FAAP20, FAIM2, FAM162B, FAM171A2, FAM174C, FAM241B, FAM89B, FBLL1, FBXO2, FBXO44, FBXW5, FCGRT, FDXR, FKBP2, FLYWCH2, FOXC2, FOXF1, FOXO6, FTH1, GALK1, GDF5, GET4, GGN, GLI4, GLIS1, GMPR, GNG10, GPSM1, GPX1, GPX3, GPX4, GSC, GSDMD, GSTM4, GTPBP6, GYG2, GYPC, H1-10, HAAO, HAGHL, HCAR1, HCFC1R1, HES6, HLA-G, HS3ST1, HSD11B1L, HSPB1, IER5L, IFITM3, IGF2, IGFBP2, IGFBP4, IRF7, ISOC2, ISYNA1, ITGB4, ITPKB, JOSD2, JUNB, JUND, KDM5D, KIFC2, KISS1, KRTAP2-2, LAMP5, LBX2, LDHD, LGALS3BP, LHX8, LIF, LIMD2, LMTK3, LRFN1, LRP5, LRRC56, LSP1, LTBP4, MAP1LC3A, MARCHF9, MARCKSL1, MCRIP1, MDK, MEST, MGAT2, MIB2, MICALL2, MISP3, MLC1, MLST8, MMP11, MPG, MPST, MRPL12, MRPL4, MRPL41, MRPS12, MRPS24, MRPS34, MSX1, MSX2, MT2A, MTFP1, MVD, MYL11, MZT2A, MZT2B, NAA38, NAT14, NDUFA3, NDUFB7, NDUFS7, NES, NHERF2, NHLRC4, NICOL1, NINJ1, NME2, NME3, NOP53, NPDC1, NPIPA5, NPW, NRG2, NT5C, NTNG2, NUBP2, NUDT22, OGFR, P2RX6, PACSIN3, PAFAH1B3, PALM, PARP10, PCOLCE, PCSK1N, PCSK4, PDE6G, PDF, PDGFRL, PDHA2, PDLIM4, PDLIM7, PEX11G, PEX39, PHLDA2, PHOSPHO1, PHPT1, PIDD1, PITX1, PKNOX2, PLA2G5, PLXDC2, PNPLA2, POLD4, POLR2I, POLR2L, POMC, PPDPF, PPP1R14B, PPP1R16A, PPP1R35, PRAF2, PRKACG, PROB1, PRR22, PRR36, PRR7, PRRT3, PSD, PSMB10, PSMB9, PTGER1, PTMS, PWWP2B, RAB11B, RAB24, RAB43, RAB4B, RAB5IF, RAC3, RAMP1, RASGRF2, RASIP1, RASL11A, RASSF7, RBP1, RCN3, REEP2, RELB, REX1BD, RFNG, RGS3, RHOD, RHOF, RNF208, ROMO1, RPL28, RPLP1, RPS4Y1, RPUSD1, RRAD, SAMD14, SARDH, SCAND1, SCARF2, SCN4B, SDK1, SELENBP1, SELENOH, SERINC2, SERPINF1, SEZ6L2, SF3A2, SFRP4, SH2B2, SH3BP1, SHARPIN, SHF, SHFL, SHROOM2, SIGIRR, SIPA1, SIRT6, SIX2, SIX5, SLC12A5, SLC14A1, SLC25A10, SLC33A2, SLC39A4, SMIM1, SMO, SOCS1, SPATA2L, SPATC1L, SRGN, SRXN1, ST6GALNAC4, STAP2, STUB1, SUGCT, SULT2B1, SYCE1L, SYNGR2, SYNGR3, SYT12, TBC1D10A, TBX2, TEKT3, TFEB, TFPT, TGFBR3L, TGM2, THAP7, THNSL2, THY1, TM7SF2, TMEM108, TMEM121, TMEM132A, TMEM132D, TMEM53, TMEM88, TMT1B, TMTC1, TMUB1, TNFRSF14, TNFRSF18, TOMM5, TOR4A, TP53I13, TPPP3, TRAPPC5, TRAPPC6A, TRIM47, TRIOBP, TRIR, TSPO, TSR3, TSTD1, TTC12, TUBA4A, TWF2, TXNDC5, UBALD1, UBE2S, UBTD1, UBXN6, UCHL1, UCN2, USP9Y, VAX2, VEGFB, VPS37D, VPS9D1, VWA1, VWCE, WSCD1, YDJC, YIPF2, ZDHHC24, ZFPM1, ZNF205, ZNF219, ZNF414, ZNF428, ZNF444, ZNF524, ZNF534, ZNF579, ZNF580, ZNF628, ZNF653, ZNF668, ZNF688, ZNF771, ZNF787, ZNF837, ZNF853, ZNF865, ZNHIT2, ZSCAN1

Column: 41598_2018_37489_MOESM2_ESM.xlsx-Sheet2_DESeq_MSC_vs_fibroblast-Unnamed_1
Caption: MSCs/DPSCs identified MSCs/DPSCs enriched genes, including MSC surface markers CD248 (Endosialin), CD73 (ecto-5′-nucleotidase), CD29 (ITGB**1**)  Supplementary Dataset
Genes (449): ABHD8, ADAT3, ADGRB2, ADRM1, AJM1, AKT1S1, ALDH16A1, ALDH3A1, ALPL, ANKRD30BL, ANKRD65, ANKRD9, ANO1, ANP32D, ANTKMT, APBA2, APRT, AQP3, ARHGAP22, ARHGAP4, ARID5A, ARL2, ARMC12, ARSL, ARVCF, ASPHD1, ASPSCR1, ATP5MF, ATP6V0E2, ATP6V1F, BAD, BARX1, BATF2, BBC3, BBLN, BCAM, BCKDHA, BCL3, BMP4, BOD1L2, BOK, C12orf57, C19orf25, C19orf73, C1QTNF1, C1orf122, C1orf159, CA11, CAMK2N2, CAND2, CAPS, CBARP, CCDC106, CCDC107, CCDC124, CCDC85B, CCDC88B, CCL2, CCNJL, CCNO, CCRL2, CD74, CD79A, CD82, CDC42EP1, CDC42EP5, CDKN2A, CEACAM19, CEBPD, CEND1, CFHR3, CHADL, CHCHD10, CHCHD5, CHLSN, CHPF, CITED4, CKM, CLDN1, CLEC11A, CLSTN2, CMKLR1, CNN1, COL18A1, COPE, COX5B, CPTP, CSDC2, CSNK2B, CTSD, CTTNBP2, CTU1, CTXN1, CYP27A1, CYTL1, DBNDD1, DDT, DDX3Y, DEPP1, DLX5, DNAJC4, DNALI1, DNPH1, DOHH, DPM3, DPP7, DRD4, DUSP8, ECHDC3, EEF1D, EFNA1, EGFL7, EIF1AY, EIF4EBP3, EMC6, EMILIN1, ENDOG, EPHB2, EPHB6, EPN1, ETFB, ETNK2, ETV2, ETV7, EVA1B, F12, F2RL2, FAAP20, FAIM2, FAM162B, FAM171A2, FAM174C, FAM241B, FAM89B, FBLL1, FBXO2, FBXO44, FBXW5, FCGRT, FDXR, FKBP2, FLYWCH2, FOXC2, FOXF1, FOXO6, FTH1, GALK1, GDF5, GET4, GGN, GLI4, GLIS1, GMPR, GNG10, GPSM1, GPX1, GPX3, GPX4, GSC, GSDMD, GSTM4, GTPBP6, GYG2, GYPC, H1-10, HAAO, HAGHL, HCAR1, HCFC1R1, HES6, HLA-G, HS3ST1, HSD11B1L, HSPB1, IER5L, IFITM3, IGF2, IGFBP2, IGFBP4, IRF7, ISOC2, ISYNA1, ITGB4, ITPKB, JOSD2, JUNB, JUND, KDM5D, KIFC2, KISS1, KRTAP2-2, LAMP5, LBX2, LDHD, LGALS3BP, LHX8, LIF, LIMD2, LMTK3, LRFN1, LRP5, LRRC56, LSP1, LTBP4, MAP1LC3A, MARCKSL1, MCRIP1, MDK, MEST, MGAT2, MIB2, MICALL2, MLC1, MLST8, MMP11, MPG, MPST, MRPL12, MRPL4, MRPL41, MRPS12, MRPS24, MRPS34, MSX1, MSX2, MT-CO2, MT-ND3, MT2A, MTFP1, MVD, MYL11, MZT2A, MZT2B, NAA38, NAT14, NDUFA3, NDUFB7, NDUFS7, NES, NHERF2, NHLRC4, NICOL1, NINJ1, NME1-NME2, NME3, NOP53, NPDC1, NPIPA5, NPW, NRG2, NT5C, NTNG2, NUBP2, NUDT22, OGFR, P2RX6, PACSIN3, PAFAH1B3, PALM, PARP10, PCOLCE, PCSK1N, PCSK4, PDE6G, PDF, PDGFRL, PDHA2, PDLIM4, PDLIM7, PEX11G, PEX39, PHLDA2, PHOSPHO1, PHPT1, PIDD1, PITX1, PKNOX2, PLA2G5, PLXDC2, PNPLA2, POLD4, POLR2I, POLR2L, POMC, PPDPF, PPP1R14B, PPP1R16A, PPP1R35, PRAF2, PRKACG, PROB1, PRR22, PRR36, PRR7, PRRT3, PSD, PSMB10, PSMB9, PTGER1, PTMS, PWWP2B, RAB11B, RAB24, RAB43, RAB4B, RAB5IF, RAC3, RAMP1, RASGRF2, RASIP1, RASL11A, RASSF7, RBP1, RCN3, REEP2, RELB, REX1BD, RFNG, RGS3, RHOD, RHOF, RNF208, ROMO1, RPL28, RPLP1, RPS4Y1, RPUSD1, RRAD, SAMD14, SARDH, SCAND1, SCARF2, SCN4B, SDK1, SELENBP1, SELENOH, SERINC2, SERPINF1, SEZ6L2, SF3A2, SFRP4, SH2B2, SH3BP1, SHARPIN, SHF, SHFL, SHROOM2, SIGIRR, SIPA1, SIRT6, SIX2, SIX5, SLC12A5, SLC14A1, SLC25A10, SLC33A2, SLC39A4, SMIM1, SMO, SOCS1, SPATA2L, SPATC1L, SRGN, SRXN1, ST6GALNAC4, STAP2, STUB1, SUGCT, SULT2B1, SYCE1L, SYNGR2, SYNGR3, SYT12, TBC1D10A, TBX2, TEKT3, TFEB, TFPT, TGFBR3L, TGM2, THAP7, THNSL2, THY1, TM7SF2, TMEM108, TMEM121, TMEM132A, TMEM132D, TMEM53, TMEM88, TMT1B, TMTC1, TMUB1, TNFRSF14, TNFRSF18, TOMM5, TOR4A, TP53I13, TPPP3, TRAPPC5, TRAPPC6A, TRIM47, TRIOBP, TRIR, TSPO, TSR3, TSTD1, TTC12, TUBA4A, TWF2, TXNDC5, UBALD1, UBE2S, UBTD1, UBXN6, UCHL1, UCN2, USP9Y, VAX2, VEGFB, VPS37D, VPS9D1, VWA1, VWCE, WSCD1, YDJC, YIPF2, ZDHHC24, ZFPM1, ZNF205, ZNF219, ZNF414, ZNF428, ZNF444, ZNF524, ZNF534, ZNF579, ZNF580, ZNF628, ZNF653, ZNF668, ZNF688, ZNF771, ZNF787, ZNF837, ZNF853, ZNF865, ZNHIT2, ZSCAN1

Column: 41598_2018_37489_MOESM2_ESM.xlsx-Sheet8_SPIA_pathway_analysis-Unnamed_2; 41598_2018_37489_MOESM2_ESM.xlsx-Sheet8_SPIA_pathway_analysis-Unnamed_4
Caption: MSCs/DPSCs identified MSCs/DPSCs enriched genes, including MSC surface markers CD248 (Endosialin), CD73 (ecto-5′-nucleotidase), CD29 (ITGB**1**)  Supplementary Dataset
Genes (35): A2M, BMP4, CFH, CHRD, CLU, DCN, DDIT4, EGLN3, EPHB6, EPOR, ERBB3, FGF17, FN1, IGF2, IL21R, IL6, ITGA7, MASP1, NGEF, PDGFA, PDGFC, PLAU, PPP2R2B, RAC2, SEMA3E, SEMA4B, SEMA4D, SEMA5A, SEMA7A, SERPINA1, SERPINE1, SERPING1, THBS2, THPO, WNT16
